Gene lists read by software from the paper's tables and supplementary files (Rummagene). Names were converted to human gene symbols, whatever the organism studied; row order is not kept.

Genes (15): CDH13, APOE, FBN1, ULK4, FTO, HMGN4, TFAP2B, TMEM18, IGFBP3, SLC14A2, CDK6, EFR3B, DOT1L, PIK3CG, SEC16B
Column: 13059_2024_Article_3439.nxml-Table_4-Gene

Genes (32): SEC16B, SPSB1, PIK3CG, HMGN4, SLC14A2, FBN1, APOE, CDH13, ULK4, ABHD17C, JCAD, CDK6, ATP1B1, MRC2, IGFBP3, TP53, TFAP2B, DOT1L, EFEMP1, ADAMTS8, EFR3B, TMEM18, TCF7L1, ELN, KLHL38, SDCCAG8, TCF7L2, PLPP3, FTO, CEP164, FGF5, HDAC9
Column: 13059_2024_3439_MOESM1_ESM.xlsx-ST4_GxAge_interaction_variants-Unnamed_7; 13059_2024_3439_MOESM1_ESM.xlsx-ST7_Sensitivity-Unnamed_4

Genes (78): TP53, CEP164, PRKAR2B, SDCCAG8, EID1, GATAD1, AMH, ZNF184, IGFBP3, FTO, CDK6, SLC14A2, APOC1, BTN2A1, ABT1, CDKN1A, TCF7L1, PLEKHJ1, SPSB1, BTN2A2, NAMPT, JCAD, APOE, HBP1, DOT1L, ZSCAN23, LAMB1, ADAMTS8, ELN, MARCHF10, PRSS16, BTN3A2, ZBTB18, MRC2, BTN1A1, CLPTM1, CATSPERE, SEC16B, ZNF322, CCDC71L, H2BC11, FGF5, BTN3A1, FBN1, CEP170, POMC, HMGN4, PLPP3, H2BC12, EFR3B, DNAJC27, SETBP1, TFAP2B, FBXO32, PIK3CG, ZNF165, EFEMP1, APOC2, TWIST1, ADSS2, AP3D1, POM121L2, DSCAML1, PTCD3, CDH13, SECISBP2L, ZNF391, SVIL, TOMM40, H2AC11, TCF7L2, ABHD17C, CEP152, HDAC9, BTN3A3, ADCY3, APOC4, SF3A2
Column: 13059_2024_3439_MOESM1_ESM.xlsx-ST5_Gene_prio-Unnamed_1; 13059_2024_3439_MOESM1_ESM.xlsx-ST5_Gene_prio-Unnamed_3

Genes (23): DOT1L, KLHL38, FBN1, EFEMP1, SLC14A2, PIK3CG, ADAMTS8, TCF7L1, JCAD, HDAC9, PLPP3, TCF7L2, IGFBP3, TP53, ATP1B1, CDK6, MRC2, CDH13, SPSB1, ELN, ULK4, ABHD17C, CEP164
Column: 13059_2024_3439_MOESM1_ESM.xlsx-ST8_ASI-Unnamed_3; 13059_2024_3439_MOESM1_ESM.xlsx-ST9_Sensitivity_GxBMI-Unnamed_3

Paper: PMC11606088
